Paper: PMC11836349
Source: Rummagene, which extracts columns of genes from supplementary tables. Genes are given as human symbols even where the study used another organism, and not in the table's order.

Column: MCO2-6-e70108-s001.docx-4-CDC25A
Genes (5): CDC25A, GAPDH, PRKAA2, RAD51, TP53INP1
